Paper: PMC6309233
Gene lists read by software from the paper's tables and supplementary files (Rummagene). Names were converted to human gene symbols, whatever the organism studied; row order is not kept.

Column: v1.xml-Table_1-Gene
Genes (12): ADAMTS1, ETS2, FAM53A, FEZF1, GABRR2, GIMAP2, PIGG, PIP, PKD2L1, PPIP5K2, SAMD11, USH2A
